Paper: PMC5836539 (part 11 of 13)
Source: Rummagene, which extracts columns of genes from supplementary tables. Genes are given as human symbols even where the study used another organism, and not in the table's order.

Column: MSB-14-e7858-s003.xlsx-Pho_Intact_cells_24_DrugvsCTL-Unnamed_4
Caption: EV1A–C. The TPP experiments and analyses are summarized in Table 1 and Fig EV1D (**Dataset EV1**)  Dataset EV1  Click here for additional data file
Genes (2176): AAGAB, AAK1, ABCC5, ABCF1, ABI1, ABI2, ABL1, ABL2, ABLIM3, ABR, ABRAXAS1, ABRAXAS2, ACACA, ACAP2, ACBD3, ACIN1, ACLY, ACOT7, ACSS2, ACTL6A, ACTR10, ADAR, ADD1, ADD3, ADH5, ADNP, ADRM1, AEBP2, AFAP1L1, AFDN, AFF1, AFF4, AFTPH, AGAP1, AGAP3, AGFG1, AHCTF1, AHNAK, AHNAK2, AIFM1, AK2, AKAP10, AKAP11, AKAP12, AKAP13, AKAP9, AKIRIN2, AKR7A2, AKT1, AKT1S1, AKT2, AKT3, AKTIP, ALAD, ALDOA, ALKBH5, ALS2, AMOT, AMPD2, AMPH, ANAPC1, ANAPC2, ANAPC4, ANK2, ANKHD1, ANKIB1, ANKRD17, ANKRD28, ANKRD54, ANKS1A, ANKZF1, ANLN, ANP32B, ANXA1, ANXA2, AP3B1, AP3B2, AP3D1, APBA1, APC, APEH, API5, APIP, APPL1, ARAF, ARAP1, ARFGAP1, ARFGAP2, ARFGAP3, ARFGEF1, ARFGEF2, ARFIP1, ARGLU1, ARHGAP1, ARHGAP12, ARHGAP15, ARHGAP17, ARHGAP21, ARHGAP24, ARHGAP29, ARHGAP31, ARHGAP32, ARHGAP35, ARHGAP5, ARHGEF10, ARHGEF11, ARHGEF12, ARHGEF17, ARHGEF18, ARHGEF2, ARHGEF35, ARHGEF40, ARHGEF5, ARHGEF7, ARID1A, ARID4A, ARID4B, ARK2N, ARL6IP4, ARMC1, ARMC9, ARMCX3, ARNT, ARPC1B, ARPC5L, ARPP19, ARRB1, ASAP1, ASAP2, ASF1A, ASF1B, ASH2L, ASMTL, ASPM, ASPSCR1, ATF2, ATF7, ATF7IP, ATG16L1, ATG2B, ATG4B, ATG9A, ATL1, ATM, ATN1, ATOX1, ATP2B1, ATP6V0A2, ATR, ATRIP, ATRX, ATXN1, ATXN1L, ATXN2, ATXN2L, ATXN7L3, AVEN, AVL9, AXIN1, BABAM1, BACC1, BACH1, BAD, BAG3, BAG6, BAIAP2, BAIAP2L1, BAIAP2L2, BAP1, BAZ1A, BAZ1B, BAZ2A, BCAR3, BCAS3, BCCIP, BCKDHA, BCKDK, BCL10, BCL2L13, BCL7C, BCL9, BCL9L, BCLAF1, BCR, BECN1, BICC1, BICD2, BIN1, BIRC6, BIRC7, BLOC1S3, BLTP3A, BLTP3B, BMP2K, BMS1, BNIP2, BOD1L1, BOP1, BORCS6, BORCS8, BRAF, BRAP, BRCA1, BRD2, BRD3, BRD4, BRD7, BRD8, BRD9, BRME1, BRSK2, BSG, BUB1, BUD13, BYSL, BZW2, C11orf96, C12orf43, C17orf75, C1QBP, C1orf174, C1orf198, C1orf21, C1orf35, C1orf52, C2CD5, C7orf25, C9orf78, CAAP1, CABLES1, CACTIN, CAD, CADPS, CALD1, CALM1, CALU, CAMK2D, CAMK4, CAMKK2, CAMSAP1, CAMSAP2, CAND1, CANX, CAP1, CAP2, CAPG, CAPS, CAPZA1, CARHSP1, CARMIL1, CARS1, CASC3, CASP2, CAST, CAV2, CAVIN1, CBARP, CBFA2T2, CBFB, CBL, CBX1, CBX3, CBX8, CBY1, CC2D1B, CC2D2B, CCAR1, CCAR2, CCDC137, CCDC43, CCDC50, CCDC6, CCDC82, CCDC86, CCDC88A, CCDC9, CCDC92, CCDC97, CCDC9B, CCM2, CCNH, CCNK, CCNL1, CCNT2, CCNYL1, CCP110, CCT2, CCT8, CD276, CD2BP2, CD44, CDC16, CDC23, CDC25B, CDC26, CDC42BPA, CDC42BPB, CDC42EP3, CDC42EP4, CDK12, CDK13, CDK14, CDK16, CDK17, CDK18, CDK5RAP2, CDK7, CDS2, CDV3, CDYL, CEBPZ, CENPA, CENPB, CENPC, CEP131, CEP152, CEP170, CEP170B, CEP350, CEP43, CEP55, CEP76, CERT1, CETN2, CFAP97, CFL1, CHAF1A, CHAF1B, CHAMP1, CHD1, CHD2, CHD4, CHD8, CHEK2, CHLSN, CHML, CHMP2B, CHMP3, CHRAC1, CHTF18, CIC, CIRSR, CIT, CITED1, CLASP1, CLASP2, CLASRP, CLCN6, CLCN7, CLEC16A, CLIC4, CLINT1, CLIP1, CLIP2, CLMN, CLN6, CLNS1A, CLSPN, CLTA, CLTC, CMTR1, CNOT12, CNOT2, CNOT4, CNP, COBLL1, COG1, COG3, COG7, COL11A1, COL19A1, COPA, COPB2, COPE, COPG1, COPRS, COPS3, CPD, CPNE1, CPSF2, CRACD, CREB1, CRELD2, CRK, CRKL, CROCC, CRTC1, CRTC2, CRTC3, CRY1, CRYBG3, CRYZL1, CSNK2B, CSRP1, CSTF2, CSTF3, CTDP1, CTIF, CTNNA1, CTNNBL1, CTNND1, CTPS1, CTPS2, CTR9, CTTN, CTTNBP2, CTTNBP2NL, CUL4A, CWC22, CWC27, CXorf38, CYCS, DAB2, DAB2IP, DAP, DAPK3, DARS1, DAXX, DBN1, DBNL, DBR1, DCAF1, DCAF6, DCAF8, DCK, DCLRE1C, DCP1A, DCP1B, DCPS, DCTN2, DDB2, DDI2, DDX1, DDX17, DDX20, DDX21, DDX23, DDX24, DDX39B, DDX41, DDX42, DDX46, DDX51, DDX54, DDX55, DDX59, DEF6, DENND1A, DENND2B, DENND4A, DENND4C, DENND5A, DENR, DFFA, DGCR8, DHRS11, DHX16, DHX29, DHX34, DHX57, DIAPH1, DIDO1, DIP2B, DIS3L2, DKC1, DLC1, DLG1, DLGAP4, DMAP1, DMTN, DMWD, DMXL1, DMXL2, DNAJA4, DNAJB6, DNAJC1, DNAJC17, DNAJC2, DNAJC21, DNAJC5, DNM1L, DNMT1, DNMT3A, DNPH1, DNTTIP2, DOCK10, DOCK5, DOCK7, DOCK9, DOP1B, DPF2, DPH7, DPYSL2, DPYSL3, DR1, DRAP1, DSG2, DSN1, DST, DTD1, DTX3L, DUSP22, DVL3, DYNC1H1, DYNC1I2, DYNC1LI1, DYNC1LI2, DZIP3, EAF1, EAPP, EBAG9, EDC3, EDC4, EEA1, EEF1B2, EEF1D, EEF2, EEF2K, EEIG2, EFHD2, EHBP1, EHBP1L1, EHD2, EIF1AD, EIF2A, EIF2AK1, EIF2AK4, EIF2B2, EIF2B5, EIF2S2, EIF3A, EIF3B, EIF3F, EIF3G, EIF3H, EIF3J, EIF4A3, EIF4B, EIF4E, EIF4E2, EIF4EBP1, EIF4ENIF1, EIF4G1, EIF4G2, EIF4G3, EIF5, EIF5B, EIF6, EIPR1, ELAC2, ELAVL1, ELMO1, ELOA, ELP1, EML2, EML3, EML4, ENAH, ENO1, ENO2, ENSA, ENTR1, EP300, EPB41, EPB41L1, EPB41L2, EPB41L3, EPN1, EPN2, EPRS1, EPS15, EPS15L1, EPS8, ERBIN, ERC1, ERCC5, ERCC6, ERCC6L, ERF, ERICH1, ERRFI1, ESF1, ESYT2, ETV3, ETV6, EVC, EVI5, EXOC1, EXOC2, EXOC4, EXOC7, EXOC8, EXOSC7, EXOSC9, FAF1, FAHD1, FAM110B, FAM114A2, FAM117A, FAM117B, FAM133A, FAM219A, FAM53B, FAM53C, FAM76B, FAM89A, FAM91A1, FANCD2, FARP1, FASN, FBF1, FBXL19, FBXO4, FBXO42, FBXO6, FBXW8, FBXW9, FCHO2, FCHSD1, FERMT2, FGD1, FGD4, FHOD1, FILIP1, FIP1L1, FKBP15, FKBP3, FKBP4, FLCN, FLII, FLNA, FLNB, FLYWCH2, FMN1, FMNL2, FMNL3, FNBP1, FNBP1L, FNBP4, FNTA, FOSL1, FOXJ2, FOXK1, FRA10AC1, FRMD4A, FRMD4B, FRMD6, FSIP1, FTH1, FTO, FTSJ1, FTSJ3, FUBP1, FUNDC1, FXR1, FXR2, G3BP1, G3BP2, GAB1, GAB2, GABPA, GAK, GAPDH, GAPVD1, GAREM1, GAS2L1, GAS7, GATAD2A, GBF1, GCFC2, GFPT1, GGA3, GGNBP2, GIGYF1, GIGYF2, GIT1, GIT2, GJB1, GLCCI1, GLYR1, GMPS, GNAS, GNG12, GNL1, GOLGA3, GOLGA4, GOLGA5, GOLGB1, GORASP2, GPALPP1, GPATCH2, GPATCH8, GPBP1L1, GPCPD1, GPHN, GPI, GPKOW, GPN1, GPRASP2, GPRIN1, GPS1, GRAMD4, GRIP1, GRIPAP1, GRK2, GSDMD, GSK3B, GSS, GTF2F1, GTF2F2, GTF2I, GTF3C1, GTF3C3, GTF3C4, GTPBP1, GTSE1, GYG2, GYS1, GZF1, H1-10, H1-2, H1-4, H1-5, HABP4, HACD3, HACE1, HARS2, HCFC1, HDAC1, HDAC2, HDAC3, HDAC4, HDAC5, HDAC7, HDGF, HDGFL2, HDLBP, HEATR3, HEATR5B, HEATR6, HECTD1, HELZ, HELZ2, HERC1, HERC2, HEXIM2, HINT1, HIRIP3, HIVEP1, HK2, HLA-A, HLCS, HMG20A, HMGCS1, HMGN1, HMGN3, HMGXB4, HMOX1, HNRNPA1, HNRNPA3, HNRNPAB, HNRNPC, HNRNPD, HNRNPDL, HNRNPH1, HNRNPK, HNRNPL, HNRNPLL, HNRNPU, HNRNPUL1, HNRNPUL2, HOMER3, HP1BP3, HPS4, HPS5, HS1BP3, HSF1, HSP90AA1, HSP90AB1, HSP90B1, HSPA14, HSPA4, HSPB1, HSPD1, HSPH1, HTATSF1, HTT, HUWE1, IARS1, IBTK, IFI16, IFT43, IFT54, IGF2BP1, IGF2BP2, IGF2R, IKBKG, ILF3, ILKAP, ILRUN, IMPACT, IMPDH2, INF2, INPP5F, INTS13, INTS3, IP6K1, IPO5, IQGAP1, IRF2BP1, IRF2BP2, IRF2BPL, IRF3, IRS2, ISCU, ITFG2, ITPKB, ITPRID2, ITSN2, IVNS1ABP, IWS1, JMJD1C, JMY, JPH1, JPT1, JUND, KANK1, KANK2, KAT6A, KATNA1, KAZN, KCNAB2, KCTD12, KCTD15, KDM1A, KDM1B, KDM2A, KDM3B, KDM5C, KGD4, KHDC4, KHDRBS1, KHSRP, KIAA0930, KIAA1143, KIAA1191, KIDINS220, KIF13A, KIF13B, KIF15, KIF1B, KIF1C, KIF23, KIF3A, KIF4A, KIFAP3, KIZ, KLC1, KLC2, KLC4, KLHDC4, KLHL22, KMT2C, KMT2D, KPNA3, KPNA4, KRI1, KTI12, L1CAM, L3MBTL2, LARP1, LARP1B, LARP4, LARP4B, LARP7, LAS1L, LASP1, LCP1, LDHA, LDHB, LENG1, LEO1, LGALS1, LGALSL, LIG1, LIG3, LIMA1, LIMCH1, LIMD1, LIN52, LMNA, LMO7, LPIN1, LPIN2, LPIN3, LPP, LPXN, LRBA, LRCH1, LRCH3, LRMDA, LRRC47, LRRFIP1, LRRFIP2, LRWD1, LSM12, LSM14A, LSR, LUC7L, LUC7L2, LUZP1, LYAR, LYSMD2, LYST, LZTS1, M6PR, MACF1, MACIR, MAD1L1, MAD2L1BP, MADD, MAGEA10, MAGEA4, MAGEC1, MAGED2, MAGI1, MAK16, MAP1A, MAP1B, MAP1S, MAP2, MAP2K1, MAP2K2, MAP3K1, MAP3K11, MAP3K15, MAP3K2, MAP3K3, MAP3K7, MAP4, MAP4K2, MAP4K4, MAP4K5, MAP7D1, MAP7D3, MAP9, MAPK1, MAPK14, MAPK3, MAPRE1, MAPRE2, MAPRE3, MAPT, MARCKS, MARCKSL1, MARK2, MARK3, MAST2, MAST3, MAT2B, MATR3, MAVS, MBP, MCAM, MCC, MCM2, MCM3, MCM4, MCM6, MCMBP, MCRIP1, MCRS1, MDC1, MDH1, MDN1, MDP1, MEAK7, MECP2, MED1, MED12, MED13, MED13L, MED14, MED19, MED24, MED9, MEF2A, MEF2C, MEF2D, MELK, MEPCE, METTL1, METTL22, METTL3, MEX3C, MFAP1, MFSD6, MGA, MGRN1, MIA2, MIB2, MICAL1, MICAL3, MICALL1, MICALL2, MID1, MIDEAS, MIEF1, MIER1, MINK1, MIOS, MITF, MKI67, MKNK1, MLANA, MLF2, MLIP, MLLT1, MLPH, MLXIP, MME, MNAT1, MOCS2, MON1A, MON1B, MON2, MORC2, MORC3, MOSPD2, MPHOSPH8, MPLKIP, MPRIP, MPST, MRE11, MREG, MRGBP, MRTFA, MRTFB, MRTO4, MSANTD2, MSH6, MSN, MSTO1, MTA2, MTCL2, MTDH, MTFR1L, MTMR1, MTMR10, MTMR3, MTMR6, MTOR, MTPN, MTSS2, MTUS1, MUS81, MVP, MYBBP1A, MYCBP2, MYEF2, MYG1, MYH10, MYH14, MYH9, MYO18A, MYO1C, MYO9B, N4BP1, NAA10, NAA15, NAA30, NAB1, NAB2, NACA, NAF1, NAGK, NANS, NAP1L1, NAP1L4, NAPRT, NARS1, NASP, NAV1, NAV2, NBEA, NBN, NBR1, NCAM1, NCAPD3, NCAPG, NCAPH2, NCBP1, NCBP3, NCK1, NCOA1, NCOA2, NCOA3, NCOA5, NCOA6, NCOA7, NCOR1, NCOR2, NDE1, NDRG1, NDRG2, NDRG3, NECAP2, NEDD4, NEDD4L, NEFL, NEK1, NEK9, NELFA, NELFB, NELFE, NEMF, NF1, NFATC2, NFATC2IP, NFIB, NFIC, NFIX, NFKB1, NFX1, NFYA, NGFR, NGRN, NHERF1, NHSL1, NHSL3, NIBAN1, NIBAN2, NIFK, NIPBL, NKAP, NKTR, NMD3, NME1, NMNAT1, NMT1, NMT2, NOB1, NOC2L, NOL12, NOL8, NOLC1, NONO, NOP14, NOP2, NOP56, NOP58, NOP9, NOPCHAP1, NOTCH2, NPAT, NPHP4, NPM1, NQO1, NRBF2, NRBP1, NRBP2, NRDC, NSFL1C, NSRP1, NSUN2, NTHL1, NUBP1, NUCKS1, NUCLEOLIN, NUDC, NUF2, NUFIP2, NUMA1, NUMB, NUMBL, NUP153, NUP160, NUP205, NUP35, NUP42, NUP50, NUP88, NUP93, NUP98, OBI1, OGA, OGFR, OPA1, OPTN, OSBP, OSBPL11, OSBPL1A, OSBPL3, OSBPL5, OSBPL9, OSER1, OSTF1, OTUB1, OTUD3, OTUD4, OTUD5, OTUD7B, OXR1, OXSR1, PABIR1, PABIR2, PABPN1, PACS1, PACS2, PACSIN2, PACSIN3, PAGR1, PAICS, PAK1, PAK2, PAK4, PALLD, PALM2AKAP2, PANK2, PANK4, PAPOLA, PARD3, PARG, PARK7, PARN, PARP4, PATL1, PAXBP1, PAXX, PBDC1, PBX2, PBXIP1, PCBP1, PCBP2, PCDH7, PCF11, PCGF6, PCIF1, PCM1, PCNP, PCYT1A, PCYT2, PDAP1, PDCD4, PDCD5, PDCL, PDE1C, PDE4D, PDE8A, PDHA1, PDIA6, PDLIM4, PDLIM5, PDLIM7, PDS5B, PDXDC1, PDZD8, PDZRN3, PEA15, PEAK1, PEBP1, PEG10, PELP1, PEX14, PEX19, PFKFB2, PFKFB3, PFKL, PFKM, PFKP, PFN2, PGAM1, PGBD3, PGK1, PGM1, PGM2, PGM2L1, PGM3, PGRMC1, PGRMC2, PHACTR4, PHAX, PHC3, PHF14, PHF2, PHF3, PHF6, PHF8, PHIP, PHKA1, PHKA2, PHKB, PHLDA2, PHLDB1, PHRF1, PI4K2A, PI4KA, PI4KB, PIAS1, PIK3C2A, PIK3C3, PIK3CD, PIK3R1, PIK3R4, PIKFYVE, PIMREG, PIN1, PIP4P2, PITPNM1, PJA1, PJA2, PKD2, PKM, PKN1, PKN2, PLA2G3, PLA2G4A, PLCG1, PLCL1, PLEC, PLEKHA3, PLEKHA4, PLEKHA5, PLEKHF1, PLEKHF2, PLEKHG3, PLEKHM2, PLEKHM3, PLEKHO2, PLIN3, PLS3, PML, PMM1, PNISR, PNKP, PNN, PNPLA2, PNPO, POGZ, POLA1, POLD3, POLR1A, POLR1F, POLR1G, POLR2A, POLR3C, POLR3E, POLR3G, POP1, POP5, POU3F2, PPAN, PPFIA1, PPFIA3, PPFIBP1, PPFIBP2, PPID, PPIG, PPIL4, PPIP5K1, PPIP5K2, PPME1, PPP1R10, PPP1R12A, PPP1R13L, PPP1R14C, PPP1R18, PPP1R2, PPP1R37, PPP1R3D, PPP1R7, PPP1R8, PPP2R3A, PPP2R5A, PPP2R5C, PPP2R5D, PPP4R2, PPP4R3A, PPP6R1, PPP6R2, PPP6R3, PRAG1, PRCC, PRDM2, PRDX6, PREX1, PRICKLE2, PRKAA1, PRKAB1, PRKAB2, PRKACA, PRKACB, PRKAR1A, PRKAR1B, PRKAR2A, PRKAR2B, PRKCA, PRKCB, PRKCD, PRKCE, PRKCI, PRKCSH, PRKD1, PRKD2, PRKD3, PRKDC, PRKRA, PRMT3, PRMT6, PRP4K, PRPF3, PRPF38B, PRPF40A, PRPF40B, PRPSAP1, PRPSAP2, PRR5, PRRC2A, PRRC2B, PRRC2C, PRUNE2, PSAT1, PSIP1, PSMA1, PSMA2, PSMA3, PSMA5, PSMD1, PSMD2, PSMD3, PSMD4, PSME2, PSME3, PSME4, PSMF1, PSMG1, PTGES3, PTK2, PTMS, PTPN1, PTPN12, PTPN14, PTPN2, PTPN23, PTPN3, PUM1, PUM2, PURB, PUS7, PWP1, PXN, QRICH1, QSER1, R3HCC1L, RAB11FIP5, RAB38, RAB3IL1, RAB8A, RABEP1, RABGAP1, RABGEF1, RABL6, RAD18, RAD21, RAD23A, RAD23B, RAD50, RAD51AP1, RAD54L2, RAD9A, RAF1, RAI14, RALBP1, RALGAPA1, RALGAPA2, RALGPS2, RALY, RAMAC, RANBP1, RANBP10, RANBP2, RANBP3, RANGAP1, RAP1GAP, RAPGEF6, RAPH1, RASAL2, RAVER1, RB1, RB1CC1, RBBP4, RBBP6, RBBP7, RBCK1, RBL1, RBL2, RBM10, RBM12, RBM12B, RBM14, RBM15, RBM15B, RBM17, RBM23, RBM25, RBM26, RBM27, RBM33, RBM34, RBM39, RBM4, RBM5, RBM6, RBM7, RBM8A, RBMS2, RBSN, RCC1, RCHY1, RCOR1, RCOR3, RECQL, RECQL5, REEP3, REEP4, RELCH, REPS1, RER1, RERE, RESF1, RETREG2, RETREG3, RFC1, RFFL, RFLNB, RGS10, RIC8A, RIC8B, RICTOR, RIF1, RIN1, RIOK2, RIPK2, RIPOR1, RIPOR2, RNASEH1, RNF113A, RNF181, RNF20, RNF213, RNF220, RNF25, RNF31, RNF4, RNPS1, ROCK1, ROCK2, RPAIN, RPAP3, RPH3A, RPL12, RPL13, RPL15, RPL17, RPL18, RPL18A, RPL19, RPL21, RPL23A, RPL27A, RPL3, RPL31, RPL34, RPL4, RPL6, RPLP2, RPP25, RPP30, RPP38, RPRD1A, RPRD1B, RPRD2, RPS17, RPS2, RPS27, RPS28, RPS3, RPS3A, RPS6, RPS6KA1, RPS6KA3, RPS6KA5, RPS6KC1, RPS8, RPTOR, RRAGC, RRAS2, RRBP1, RREB1, RRM2, RRP12, RRP15, RRP8, RRP9, RSBN1, RSF1, RSL1D1, RSRC1, RSRC2, RTF1, RTKN, RTN4, RUBCN, RUFY1, RUNX3, RWDD2B, S100A11, S100A13, S100PBP, SAAL1, SAC3D1, SACK1B, SACK1H, SAFB, SAFB2, SAMD4A, SAMD4B, SAMHD1, SAP30, SAP30BP, SAP30L, SART1, SASH1, SBF1, SBNO1, SCAF1, SCAF11, SCAF4, SCAF8, SCAMP3, SCARF2, SCD, SCFD1, SCLY, SCNM1, SCRIB, SCYL1, SCYL2, SDAD1, SDE2, SEC16A, SEC22B, SEC23IP, SEC31A, SEC61B, SEC62, SENP6, SEPTIN9, SERBP1, SERINC1, SERPINH1, SET, SETD2, SETX, SF1, SF3A1, SF3B2, SFSWAP, SGK1, SGK3, SGPP1, SGTA, SGTB, SH2B3, SH2D3C, SH3BP1, SH3BP4, SH3BP5L, SH3GL1, SH3KBP1, SH3PXD2A, SH3PXD2B, SHROOM1, SHROOM2, SHROOM4, SHTN1, SIK2, SIK3, SIN3A, SIPA1, SIPA1L1, SIPA1L2, SIRT1, SIRT2, SKA3, SKI, SKIC2, SKP1, SKP2, SLAIN2, SLC10A7, SLC1A4, SLC35H1, SLC39A3, SLC39A7, SLC4A1AP, SLC4A2, SLC4A7, SLC7A6OS, SLC9A1, SLIRP, SLK, SLTM, SLU7, SMAP2, SMARCA4, SMARCA5, SMARCAD1, SMARCAL1, SMARCC1, SMARCC2, SMC3, SMC4, SMCR8, SMG6, SMG7, SMN1, SNAP23, SNAPIN, SND1, SNIP1, SNRK, SNRNP200, SNRNP70, SNRPD2, SNTB1, SNTB2, SNW1, SNX12, SNX17, SNX2, SNX27, SNX3, SNX30, SNX5, SNX8, SOD1, SON, SORBS1, SORBS2, SORBS3, SORT1, SOS1, SOWAHC, SOX10, SOX13, SP100, SP110, SPAG7, SPAG9, SPAST, SPECC1L, SPEN, SPG11, SPIN1, SPINDOC, SPIRE1, SPRY4, SPTAN1, SPTBN1, SQSTM1, SRC, SREK1, SRF, SRFBP1, SRGAP1, SRGAP2, SRP72, SRPK1, SRPK2, SRRM1, SRRM2, SRRT, SRSF1, SRSF10, SRSF11, SRSF2, SRSF4, SRSF6, SRSF7, SRSF9, SSB, SSH1, SSH2, SSH3, SSRP1, SSX2IP, STAMBPL1, STARD13, STARD3NL, STAT1, STAT3, STAU1, STIM1, STIP1, STK10, STK11, STK11IP, STK17A, STK26, STK3, STK35, STK39, STK4, STMN1, STRAP, STRIP1, STRIP2, STRN, STRN3, STRN4, STT3B, STUB1, STX12, STX7, STXBP5, SUB1, SUDS3, SUGP1, SUGT1, SUPT5H, SUPT6H, SUPT7L, SURF2, SURF6, SUZ12, SVIL, SYAP1, SYDE1, SYMPK, SYNC, SYNE2, SYNJ1, SYNM, SYNRG, SYTL2, SZRD1, TAB1, TAB3, TACC1, TACC2, TADA3, TAF7, TAGLN2, TALDO1, TANC1, TANC2, TAOK1, TAOK3, TARBP2, TARS1, TASOR, TAX1BP1, TBC1D10A, TBC1D10B, TBC1D13, TBC1D14, TBC1D15, TBC1D22A, TBC1D25, TBC1D4, TBC1D5, TBC1D8B, TBC1D9B, TBCK, TCEA1, TCEAL3, TCEAL4, TCF20, TCF3, TCOF1, TCP1, TCP11L1, TEPSIN, TERF2, TERF2IP, TES, TESK2, TFAP2C, TFAP4, TFDP2, TFG, TFIP11, TFPT, TGFB1I1, TGS1, THOC1, THOC2, THOC5, THOP1, THRAP3, THUMPD1, THUMPD3, TIAM2, TIMELESS, TIMM8A, TIPIN, TJAP1, TJP1, TJP2, TKT, TLE1, TLE3, TLE5, TLK2, TLN1, TMEM131, TMEM184B, TMEM230, TMEM237, TMEM87A, TMF1, TMOD3, TMPO, TMX1, TNFAIP3, TNIK, TNIP1, TNPO2, TNRC6A, TNRC6B, TNS1, TNS2, TNS3, TOE1, TOM1, TOM1L1, TOM1L2, TOMM34, TOMM70, TOP2A, TOP2B, TOR1AIP1, TOR1AIP2, TOX2, TOX4, TP53BP1, TP53BP2, TPD52L1, TPD52L2, TPI1, TPMT, TPPP, TPR, TPX2, TRA2A, TRA2B, TRAF1, TRAFD1, TRAK2, TRAPPC10, TRAPPC12, TRAPPC14, TRAPPC9, TRIM2, TRIM24, TRIM25, TRIM28, TRIM3, TRIM33, TRIM47, TRIM56, TRIM9, TRIO, TRIOBP, TRIP10, TRIP12, TRMT1, TRMT13, TRPT1, TSC1, TSC2, TSC22D2, TSC22D4, TSLIG2, TSNAX, TTC1, TTC28, TTC33, TTC4, TTN, TTYH3, TUBGCP3, TUSC1, TUSC2, TWF1, TXLNA, TXNDC9, U2AF2, U2SURP, UBA1, UBA2, UBA5, UBAC1, UBAP2L, UBE2E3, UBE2M, UBE2O, UBE4B, UBL7, UBN1, UBR4, UBR5, UBXN2B, UBXN7, UCHL3, UFD1, UFL1, UGDH, UHRF2, UNG, UNK, UPP1, UQCRH, URI1, UROD, USO1, USP10, USP11, USP15, USP16, USP19, USP24, USP32, USP34, USP39, USP40, USP47, USP48, USP54, USP7, USP8, USP9X, UTP14A, UTP18, UTP20, VAC14, VAMP4, VAT1, VCL, VCP, VGLL4, VIM, VIPAS39, VIRMA, VPS13C, VPS13D, VPS26B, VPS35L, VPS4A, VPS4B, VPS50, VPS52, WAC, WAPL, WASF2, WASHC2C, WASHC3, WASL, WBP11, WBP4, WDCP, WDHD1, WDR11, WDR12, WDR24, WDR26, WDR3, WDR4, WDR44, WDR48, WDR55, WDR59, WDR62, WDR7, WDR70, WDR75, WDR77, WDTC1, WIPF1, WIPI2, WIZ, WNK1, WNK4, WRAP53, WRNIP1, WWTR1, XPC, XPO1, XPO4, XPO5, XPO6, XRCC1, XRCC4, XRCC6, XRN2, XYLB, YAP1, YBX1, YJU2, YRDC, YTHDC1, YTHDC2, YTHDF2, YWHAE, YWHAQ, YWHAZ, YY1, ZBTB21, ZBTB7A, ZC2HC1A, ZC3H11A, ZC3H12C, ZC3H13, ZC3H14, ZC3H15, ZC3H18, ZC3H4, ZC3H7B, ZC3H8, ZC3HAV1, ZC3HC1, ZCCHC17, ZCCHC8, ZCRB1, ZDHHC5, ZEB2, ZFAND5, ZFP36L1, ZFP36L2, ZFR, ZFYVE16, ZFYVE19, ZFYVE26, ZFYVE9, ZHX3, ZKSCAN1, ZMYM3, ZMYM4, ZMYND8, ZNF148, ZNF318, ZNF358, ZNF446, ZNF503, ZNF579, ZNF609, ZNF638, ZNF652, ZNF691, ZNF697, ZNF704, ZNF768, ZNF800, ZNF804B, ZNF830, ZNHIT3, ZNHIT6, ZNRD2, ZNRF2, ZRANB2, ZSCAN21, ZSWIM8, ZYX, ZZEF1, ZZZ3
